Paper: PMC12203940
Gene lists read by software from the paper's tables and supplementary files (Rummagene). Names were converted to human gene symbols, whatever the organism studied; row order is not kept.

Column: BCJ-482-10-BCJ20240265.nxml-Table_1-Gene
Genes (16): APC2, CDH2, CHD8, CUL3, FUZ, IRF2BPL, PRICKLE1, PRKN, PSMD12, RNF213, SCYL2, SOX10, SOX2, TLE1, TSC2, WWOX
